Gene lists read by software from the paper's tables and supplementary files (Rummagene). Names were converted to human gene symbols, whatever the organism studied; row order is not kept.

Genes (39): BMPER, CAMK2N1, CDH11, CLSTN2, CNIH3, COL1A1, CYGB, DPYSL4, EPHA4, FRMD4A, GJB2, GMDS, HOXA9, HRK, HS3ST3A1, KRT19, LRCH2, LRRFIP1, MT1X, MTSS1, MXRA8, NFIX, NOTCH3, NRROS, NXN, PFKFB3, PIEZO2, PLCD1, PPL, PRAG1, PXDN, QPRT, RSPO3, SEPTIN5, SERPINH1, SGIP1, TENM4, TMEFF2, XXYLT1
Column: v1.xml-Table_1-Gene_Symbol

Paper: PMC7219509
